Source: Rummagene, which extracts columns of genes from supplementary tables. Genes are given as human symbols even where the study used another organism, and not in the table's order.

Genes (40): BRAF, GNAS, JAK2, DNMT3A, TP53, TET2, PPM1D, NRAS, ZRSR2, EZH2, PTPN11, GATA2, IDH2, WT1, CALR, MPL, BCOR, NPM1, ASXL1, IKZF1, RAD21, ABL1, CEBPA, U2AF1, PHF6, CDKN2A, CBL, SRSF2, GATA1, SETBP1, FLT3, SMC1A, KIT, RUNX1, SMC3, IDH1, STAG2, SF3B1, CDKN2B, KRAS
Column: BLOODA_ADV-2023-012127-mmc2.xlsx-Sheet1-Gene

Genes (9): NRAS, SETBP1, CBL, PTPN11, KRAS, JAK2, CALR, KIT, FLT3
Column: BLOODA_ADV-2023-012127-mmc2.xlsx-Sheet1_2-Pathway

Genes (5): BRAF, MPL, NPM1, GNAS, PPM1D
Column: BLOODA_ADV-2023-012127-mmc2.xlsx-Sheet1_2-Unnamed_8

Paper: PMC11127220
